Source: Rummagene, which extracts columns of genes from supplementary tables. Genes are given as human symbols even where the study used another organism, and not in the table's order.

Genes (22): AKAP17A, ATM, BCL2, CASP1, CASP3, CASP7, CASP8, CASP9, CXCL1, CXCL10, GUSB, HNRNPA0, HNRNPA1, HNRNPA2B1, HNRNPD, HNRNPH3, HNRNPK, HNRNPM, HNRNPUL2, IDH3B, IL10, IL12A
Column: cells-13-00517.nxml-Table_1-Gene_Name

Genes (18): IL10, IL12A, IL12B, IL2, IL6, MMP1, MMP3, MMP9, NOVA1, PGK1, PNISR, PPIA, SRSF1, SRSF2, SRSF3, SRSF6, SRSF7, UBC
Column: cells-13-00517.nxml-Table_1-Gene_Name_1

Paper: PMC10969307
